Paper: PMC1797021
Source: Rummagene, which extracts columns of genes from supplementary tables. Genes are given as human symbols even where the study used another organism, and not in the table's order.

Column: 1471-2164-8-25-S1.xls-Module25-Unnamed_17
Caption: genes within the modules can be found in Table 1 and more comprehensively in **Additional file 1**  Additional file 1Discretized Clustering With Linear Mapping. An Excel file containing all the modules derived with the proposed method. Also, significantly enriched annotation categories and transcription factors are given  Click here for file
Genes (6): MRPL50 UQCRH MRPS35 AVPR2 NDE1 MRPL28
